Gene lists read by software from the paper's tables and supplementary files (Rummagene). Names were converted to human gene symbols, whatever the organism studied; row order is not kept.

Genes (60): ARF6 CASP14 CAV1 CAV2 CAVIN1 CD109 CDH3 CEBPB CLDN1 CNOT12 CYB5R1 DDX21 DSC3 DSG1 DSG3 DSP EHD4 EIF4A1 FLG GAPDH IL18 IRF6 ITGA6 ITPRIP IVL JUP KRT1 KRT14 KRT16 KRT17 KRT2 KRT5 KRT6A KRT77 KRT78 KRT80 KRT9 LDHA LGALS7 MPZL2 NAXE NOP2 PFDN2 PKP1 PLP2 RAB10 RPS18 RRP9 RRS1 S100A14 S100A16 S100A2 SERPINB2 SERPINB5 SFN THOC6 TP63 TRIM29 U2AF1 YWHAG
Column: 41598_2022_25934_MOESM6_ESM.xlsx-Keratinocytes-specific-Unnamed_2
Caption: Herein, we identified 60 human keratinocyte-specific proteins (Supplementary Table **S5**)  Supplementary Information 6

Paper: PMC9744838
